Paper: PMC9571544
Gene lists read by software from the paper's tables and supplementary files (Rummagene). Names were converted to human gene symbols, whatever the organism studied; row order is not kept.

Column: molecules-27-06503.nxml--Gene_Name
Caption: expression in male tissues, and 9 were associated with male infertility defects in mice (**Table 2**)  GPCRs with selective expression in male reproductive tissues or associated with male infertility defects. For each GPCR, selective expression in male reproductive tissues and the male infertility phenotypes observed in knock-out mice are indicatedADGRG1ADGRG2ADGRV1ADRA2ACELSR1CYSLTR2EDNRAF2RFZD3GRM1GRM2HTR2BNPFFR2VIPR2
Genes (14): ADGRG1, ADGRG2, ADGRV1, ADRA2A, CELSR1, CYSLTR2, EDNRA, F2R, FZD3, GRM1, GRM2, HTR2B, NPFFR2, VIPR2
